Paper: PMC13634961
Gene lists read by software from the paper's tables and supplementary files (Rummagene). Names were converted to human gene symbols, whatever the organism studied; row order is not kept.

Column: v1.xml-Table_1-Marker
Genes (10): IL10, IL13, IL2, IL4, IL5, IL6, MMP12, MMP9, NFKB1, TIMP1
